Paper: PMC9178041
Source: Rummagene, which extracts columns of genes from supplementary tables. Genes are given as human symbols even where the study used another organism, and not in the table's order.

Column: 41431_2022_1045_MOESM1_ESM.xlsx-Table_S6-Unnamed_1
Caption: Supplementary Tables
Genes (370): PDGFC, LPA, SLC39A8, DBH, APOA1, SETBP1, FAM117B, SBNO1, COG5, SCAMP5, ADAMTS9, ASAP3, MRAS, PRKAG1, GAB2, RALBP1, VAC14, PRKD3, PNPLA3, SERPINA1, SULF2, LDLRAP1, CRK, MCU, TIMD4, ZBTB42, JAG1, FBXL19, HAS1, PCSK6, VLDLR, MEIS1, IRF2BP2, EVI5, SORT1, LCAT, PDE5A, FNDC1, SPRING1, TMPRSS6, SPTY2D1, ATP2B1, PYY, RPS6, LACTB, TASOR, ERGIC3, MYEOV, CHUK, SETD2, CMTM6, SLC4A7, LHFPL2, FRMD5, GPR146, KLF14, MTMR3, JAK2, ZNF274, MTAP, PGS1, ZNF648, FAM24B, STARD3, DLG4, WNT3A, TNFAIP8, UNK, APOB, BAHD1, LPL, LRPAP1, PDE10A, PEX14, CELA2A, CFDP1, MAFB, PLEKHA7, GATA2, GALNT2, A1CF, XRCC6, DNM3, FTO, NEMP2, CEP83, MKLN1, ZNF638, HFE, TRIM36, NCAPH, ABCB4, SLC24A3, THBS2, FGGY, RMI2, PKHD1, EBF1, FN1, PALLD, ADAMTS7, SCAI, NCOA2, GCKR, CYP26A1, HNF1A, CD300LG, GTF2B, INPP5A, H1-5, CD34, MLXIPL, KIAA0753, PABPC4, CETP, TMED6, KLHL8, ST3GAL4, ADM, TMEM106B, ARHGAP24, RUNX1, TMPRSS11E, MIDEAS, MRC2, SIPA1, STAB1, KAT5, VEGFA, SLC33A1, RBM5, BNC2, ULK4, PNPT1, SLC2A2, CACNB2, IFT80, C8orf58, AGT, MAPK4, SLC14A2, FBN2, PLCD3, CCNE1, ABO, GAS6, ZNF664, PEMT, ABCA8, PLEKHG1, RMI1, ZFAT, SNX8, SCARB1, DLEU7, SMIM20, GPATCH2, PRDM11, CDC25A, ABCG8, LRRC10B, INSR, MAP3K1, TRANK1, NOX4, PROX1, ACOXL, PPARG, HDGFL2, APOE, TFAP2D, ELAVL3, GJA1, JMJD1C, VPS53, APOH, PRKAG3, ZNF652, PPP1R3B, INSIG2, UBASH3B, CPEB4, CCDC141, C1orf167, PEPD, SENP2, UBE2L3, LRP1, PXK, SNX31, JCAD, ACE, RSPO3, DIP2B, ANGPTL3, CILP2, GSE1, RYK, HNF4A, TNFSF10, LIPC, LILRA3, PPP6R2, CMIP, ABCA1, ABCG5, ARL15, CDH17, CRACR2B, RPS6KB1, HIPK2, TNS1, SCAF4, PINX1, TM4SF5, PCSK9, FRK, CACNA2D2, PPP2R5E, NFIC, SF3A3, ARID2, ABHD17C, FGF5, ARHGEF15, TMEM161B, GPAM, MCF2L, SDCCAG8, MSL2, SUGCT, PLCB1, PDE3A, ZC3HC1, ETV5, PAX2, FAM13A, PLCB3, TIMCC, TYW1B, PLTP, GIGYF1, PPL, SH2B3, ARHGEF28, POC5, KCNK3, GPR20, LIMS1, GOSR2, VIM, ANGPTL4, ADCY5, CSNK1G3, CITED2, SLC30A8, PLEC, MADD, FOSL2, ATG7, MARCHF8, BBS4, TTC39B, LDAH, CASZ1, SSPN, NPC1, COL4A2, HPR, CABCOCO1, ANGPTL1, ILRUN, PRKCE, CD163, HMGCR, ADCY3, RANBP17, MECOM, LRP4, PRSS3, SLC22A5, DMTN, SLC8A1, ARHGAP12, PLA2G12A, HDGF, VTN, PLA2G6, GATA6, FGD5, SNX13, ZFPM1, CD36, AGPAT5, ABCB11, NAT2, TCF7L1, OSBPL7, PLIN1, DAGLB, MAP3K5, HBS1L, SNX5, SNRPC, ADH5, NPNT, THRB, CYP7A1, DRD2, ITGA1, TTC9, BDNF, TRAPPC9, NPC1L1, ACP1, OSGIN1, CAPN3, KLHDC7A, FERMT2, CEP164, EHBP1, BRCA2, BMAL1, TET1, TMEM176A, ESR1, ARVCF, PLCE1, UGT1A1, ACAD11, ADRB1, ICAM1, LDLR, SYNPO2L, SLC35F1, LYPLAL1, PDXDC1, COBLL1, BRAP, IRS1, SPIC, MAP4, PCK1, TRPS1, ANXA9, GAK, SLC20A2, ACOX1, LIPG, TRIM2, PSMD5, MVK, DSTYK, BRWD1, COL18A1, CTSB, CEP68, CCND3, MDM4, CDC42BPA, DNAH11, BCL2, PHLDB1, PDE3B, ZC3H12C, TRIB1, MYLIP, MTARC1, MBNL1, CDH13
